Gene lists read by software from the paper's tables and supplementary files (Rummagene). Names were converted to human gene symbols, whatever the organism studied; row order is not kept.

Genes (9): PPM1D, H2AX, SMC2, ATR, RNASEH1, ATMIN, NUP153, ATM, CDC6
Column: ijms-18-02611.nxml--Gene
Caption: p21 expression to control CDK2 activity and block S phase entry. Table 1 and **Table 2**  Genes involved in the decrease of 53BP1 NBs formation when misregulated53BP1ATMATRATMINCDC6H2AXNUP153RNASEH1SMC2WIP1

Paper: PMC5751214
